Paper: PMC11733014 (part 2 of 3)
Gene lists read by software from the paper's tables and supplementary files (Rummagene). Names were converted to human gene symbols, whatever the organism studied; row order is not kept.

Column: 41433_2024_3395_MOESM3_ESM.xlsx-Down_regulated-hgnc_symbol
Genes (2143): A2M, ABCB1, ABCC1, ABCC3, ABCC4, ABCC8, ABCC9, ABCG2, ABI3, ABL2, ACAN, ACE, ACHE, ACKR1, ACKR3, ACKR4, ACOD1, ACP5, ACSL4, ACSL5, ACTA2, ACTBL2, ACTG2, ACTN1, ACTN2, ACVR1C, ACVRL1, ADA, ADA2, ADAM12, ADAM19, ADAM23, ADAM28, ADAMDEC1, ADAMTS1, ADAMTS12, ADAMTS15, ADAMTS2, ADAMTS20, ADAMTS3, ADAMTS4, ADAMTS5, ADAMTS6, ADAMTS7, ADAMTSL1, ADAP2, ADCY3, ADCY7, ADCYAP1, ADGRA2, ADGRB3, ADGRD1, ADGRE1, ADGRE2, ADGRE5, ADGRF5, ADGRG3, ADGRG5, ADGRL3, ADGRL4, ADH1B, ADM, ADM2, ADORA1, ADORA3, ADRA1B, ADRA2A, ADRA2B, AEN, AFF2, AFP, AGAP2, AGTR1, AGTR2, AHRR, AIF1, AIM2, AKAP12, AKR1B10, AKR1B15, AKR1C1, AKT3, ALDH2, ALDH3B2, ALOX5, ALOX5AP, ALOXE3, ALPK2, ALX1, AMTN, ANG, ANGPT1, ANGPTL4, ANKRD1, ANKRD29, ANKRD33B, ANKRD35, ANKRD36C, ANKRD37, ANKRD44, ANKRD65, ANO6, ANTXR2, ANTXRL, ANXA1, ANXA3, ANXA5, ANXA6, AOAH, AOX1, APBA2, APBB1, APBB2, APLNR, APLP1, APOBEC3A, APOBEC3B, APOBR, APOC1, APOE, APOL1, APOL2, APOL3, APOL4, APOL6, AQP9, AR, ARC, AREG, ARHGAP15, ARHGAP20, ARHGAP25, ARHGAP26, ARHGAP31, ARHGAP4, ARHGAP9, ARHGEF40, ARID3B, ARL14, ARMCX3, ARMCX6, ARMH4, ARRDC5, ARSB, ARSI, ARSJ, ASGR1, ASGR2, ASIC2, ASPN, ASTL, ATF3, ATP10A, ATP10B, ATP1A2, ATP1A4, ATP1B2, ATP2A3, ATP6V0A4, ATP8B2, ATP8B4, AVPR1A, AVPR1B, AVPR2, AZU1, B2M, B3GALT1, B3GNT5, B3GNT6, BAALC, BACH1, BACH2, BARX1, BATF, BATF2, BATF3, BBC3, BCAT1, BCHE, BCL11B, BCL2, BCL2A1, BCL2L14, BEGAIN, BEST3, BEX1, BHLHE22, BICC1, BIN2, BLK, BMAL2, BMP2, BMPR1B, BNIP5, BRINP1, BRSK1, BST2, BTBD19, BTG2, BTK, BTLA, BTN2A2, C11orf91, C11orf96, C16orf54, C17orf107, C1QA, C1QB, C1QC, C1QL1, C1QTNF1, C1R, C1S, C1orf74, C2, C2CD4A, C2CD4B, C2CD4C, C3, C3AR1, C3orf70, C3orf80, C4B, C5AR1, C5AR2, C5orf46, C5orf58, C6orf141, C8orf88, CA9, CACNA1C, CACNA1G, CACNA2D1, CACNA2D4, CACNB4, CADM3, CALB2, CALCRL, CALD1, CALHM5, CALHM6, CALY, CAMK1G, CAMK2A, CAPN13, CAPN14, CAPN6, CARMIL2, CASKIN1, CASP14, CASP5, CASS4, CAVIN4, CBLN2, CCDC136, CCDC170, CCDC184, CCDC200, CCDC60, CCDC68, CCDC69, CCDC71L, CCDC74B, CCDC80, CCDC88A, CCDC88C, CCIN, CCK, CCKAR, CCL13, CCL18, CCL19, CCL2, CCL20, CCL21, CCL22, CCL24, CCL26, CCL3, CCL3L1, CCL4, CCL4L2, CCL5, CCL7, CCL8, CCN1, CCN2, CCN3, CCN4, CCN5, CCNA1, CCND2, CCNJL, CCR1, CCR2, CCR4, CCR5, CCR7, CCRL2, CCSER1, CD14, CD163, CD163L1, CD180, CD1A, CD1C, CD1D, CD1E, CD2, CD200, CD207, CD209, CD226, CD244, CD247, CD248, CD274, CD28, CD300A, CD300C, CD300E, CD300LB, CD300LF, CD33, CD37, CD38, CD3D, CD3G, CD4, CD40, CD40LG, CD48, CD52, CD53, CD6, CD69, CD7, CD70, CD74, CD79A, CD79B, CD80, CD83, CD84, CD86, CD8A, CD8B, CD93, CD96, CDA, CDC42EP5, CDH11, CDH19, CDH6, CDHR5, CDK14, CDK15, CDK6, CDKN1A, CDKN2A, CDX1, CDYL2, CEACAM1, CEACAM21, CEACAM3, CEACAM4, CEACAM5, CEACAM6, CEACAM7, CEBPB, CEBPD, CEBPE, CECR2, CEP112, CEP295NL, CETP, CFAP65, CFB, CGAS, CH25H, CHAC1, CHCHD10, CHI3L1, CHIT1, CHPT1, CHRFAM7A, CHRM3, CHRNA3, CHRNA6, CHST13, CHST8, CIB2, CIITA, CILP2, CIMAP1B, CIMAP1C, CITED2, CKB, CLCF1, CLDN4, CLDN5, CLDN6, CLEC10A, CLEC12A, CLEC14A, CLEC1B, CLEC2A, CLEC4A, CLEC4D, CLEC4E, CLEC5A, CLEC6A, CLIC2, CLIC4, CLIC5, CLIC6, CLNK, CLSTN2, CMKLR1, CMKLR2, CMPK2, CMTM2, CMTM3, CNFN, CNN1, CNN3, COL10A1, COL11A1, COL12A1, COL14A1, COL15A1, COL1A1, COL1A2, COL22A1, COL24A1, COL26A1, COL27A1, COL3A1, COL4A1, COL4A2, COL5A1, COL5A2, COL6A3, COL8A1, COMP, CORO1A, COTL1, COX6B2, COXFA4L3, CP, CPA3, CPA4, CPA6, CPE, CPED1, CPNE5, CPNE7, CPXM1, CPZ, CR1, CRABP1, CRACR2A, CRCT1, CREB5, CRISPLD1, CRISPLD2, CRLF2, CRNN, CROCC2, CRTAM, CRYGN, CSDC2, CSF1, CSF1R, CSF2, CSF2RA, CSF2RB, CSF3, CSF3R, CSPG4, CSRNP1, CST1, CST7, CT83, CTHRC1, CTLA4, CTRB2, CTSE, CTSG, CTSK, CTSS, CTSW, CTSZ, CUX2, CWH43, CX3CL1, CX3CR1, CXCL1, CXCL10, CXCL11, CXCL12, CXCL13, CXCL2, CXCL3, CXCL5, CXCL6, CXCL8, CXCL9, CXCR1, CXCR2, CXCR3, CXCR4, CYBB, CYP1A1, CYP1A2, CYP24A1, CYP27A1, CYP27B1, CYP2S1, CYSLTR1, CYSLTR2, CYTH4, CYTIP, DAAM2, DAB2, DACH2, DACT1, DACT3, DBN1, DCHS1, DCSTAMP, DCT, DDI1, DDIT4, DDIT4L, DDO, DDR2, DDX60, DDX60L, DEFB4A, DENND5A, DEPP1, DERL3, DGKI, DHDH, DHRS2, DIO3, DIPK2B, DIRAS1, DIRAS3, DISC1, DKK1, DLC1, DLK1, DLL4, DLX2, DMKN, DNAH5, DNAI3, DOCK10, DOCK11, DOCK2, DOCK4, DOK1, DOK2, DOK6, DPEP2, DPP4, DPT, DPYD, DPYSL3, DPYSL4, DRAM1, DRAXIN, DRC11, DRC11L, DRD4, DRD5, DSEL, DSG3, DSG4, DTHD1, DTNA, DTX4, DUOXA2, DUSP1, DUSP10, DUSP2, DUSP4, DUSP5, DUSP6, DUSP8, DYNAP, DYNLT4, DYRK3, DZIP1, DZIP1L, E2F3, EBF1, EBF4, EBI3, ECSCR, EDN1, EDN2, EEPD1, EFEMP2, EFNB2, EGLN3, EGR1, EGR2, EGR3, EHD3, ELFN1, ELK3, ELMO1, ELN, ELOVL2, ELOVL5, ELOVL7, EMILIN1, EML1, EMP3, ENKUR, ENOX1, ENPP4, ENTHD1, ENTREP2, EOMES, EPB41L2, EPB41L3, EPHA3, EPHX3, EPHX4, EPOP, EPS8, EPSTI1, EPYC, EREG, ERMN, ESAM, ESM1, ESR1, ETS1, ETS2, ETV7, EVI2B, EYA2, F2RL1, F2RL2, F3, F5, FABP4, FAM107A, FAM110D, FAM124A, FAM124B, FAM157D, FAM162B, FAM167A, FAM180A, FAM20A, FAM216B, FAM222A, FAM241A, FAM25A, FAM78A, FAM89A, FAP, FASLG, FAT4, FBN1, FBN2, FBXO17, FBXO39, FCAR, FCER1A, FCER1G, FCGR1A, FCGR2A, FCGR2B, FCGR2C, FCGR3A, FCGR3B, FCMR, FCN1, FCRL3, FCRL5, FCRLA, FDCSP, FER1L6, FERMT2, FERMT3, FFAR2, FGD2, FGD3, FGD5, FGD6, FGF11, FGF14, FGFBP1, FGL2, FGR, FHAD1, FHL2, FIGN, FIGNL2, FKBP10, FLI1, FLNA, FLNC, FLT1, FLT3, FLT4, FLVCR2, FMN2, FMNL1, FMNL2, FMNL3, FMO1, FMO2, FMO3, FN1, FNDC1, FNDC4, FOLR2, FOSB, FOSL1, FOXA1, FOXC2, FOXD1, FOXE1, FOXF1, FOXF2, FOXJ1, FOXL1, FOXN2, FOXQ1, FPR1, FPR2, FPR3, FRAS1, FRZB, FSCN1, FSD1L, FST, FSTL1, FSTL3, FTL, FUOM, FUT2, FUT6, FUT7, FXYD5, FYB1, FYN, FZD2, FZD9, G0S2, GAB2, GAB3, GABRA2, GABRE, GABRP, GABRQ, GADD45B, GAL, GALNT1, GALNT14, GALNT15, GALNT6, GAPT, GAREM2, GARIN5B, GAS7, GAST, GATA2, GATA3, GATA6, GBP1, GBP2, GBP4, GBP5, GBP6, GCH1, GCNT2, GDF15, GDF5, GDPD5, GEM, GFI1, GFPT2, GFRA1, GFRA2, GGT5, GGTA1, GIMAP1, GIMAP2, GIMAP4, GIMAP5, GIMAP6, GIMAP7, GIMAP8, GJA4, GJA5, GJC1, GK, GLA, GLI1, GLIPR1, GLIPR2, GLIS3, GMFG, GNB4, GNG2, GNG4, GNGT2, GNLY, GPC3, GPHB5, GPNMB, GPR132, GPR141, GPR15, GPR150, GPR15LG, GPR160, GPR161, GPR174, GPR176, GPR183, GPR25, GPR3, GPR34, GPR45, GPR65, GPR78, GPR82, GPR84, GPR88, GPRC5A, GPRIN3, GPSM3, GPX3, GRAMD1A, GREM1, GRIA1, GRIA3, GRIK1, GRK3, GRM5, GRM8, GSC, GSDMA, GUCY1A1, GUCY1B1, GUCY2F, GXYLT2, GYPC, GZMA, GZMB, GZMH, GZMK, GZMM, H1-10, H1-6, H2AC15, H2AC17, H2AC18, H2AC19, H2BC12, H2BC15, H3C14, H4C9, HABP2, HACD1, HAMP, HAP1, HAPLN1, HAPLN3, HAS1, HAS2, HAS3, HAVCR1, HAVCR2, HBA1, HBA2, HBB, HBEGF, HBQ1, HCK, HCLS1, HCN2, HCST, HDAC9, HDC, HECW2, HERC5, HERC6, HEY2, HFE, HGFAC, HHEX, HHIPL1, HIC1, HK3, HLA-A, HLA-B, HLA-DMA, HLA-DMB, HLA-DOA, HLA-DPA1, HLA-DPB1, HLA-DQA1, HLA-DQA2, HLA-DQB1, HLA-DQB2, HLA-DRA, HLA-DRB1, HLA-DRB5, HLA-F, HLA-G, HLX, HMCN1, HMGA2, HMOX1, HNMT, HOXA1, HOXB13, HOXB4, HOXB7, HOXC4, HOXD4, HOXD8, HOXD9, HPGDS, HRH2, HRNR, HS3ST1, HS3ST2, HS3ST3A1, HSD17B11, HSD17B14, HSH2D, HSPA12B, HSPA5, HSPA6, HSPB3, HSPB8, HSPG2, HTR1B, HTR7, HTRA3, HTRA4, HVCN1, ICAM1, ICAM3, ICAM5, ICOS, ID2, IDO1, IER3, IFFO2, IFI27, IFI30, IFI44, IFI44L, IFI6, IFIH1, IFIT1, IFIT2, IFIT3, IFITM1, IFITM3, IFNE, IFNG, IGDCC4, IGF1, IGF2BP1, IGFBP3, IGFBP4, IGFBP5, IGFL2, IGFL4, IGSF21, IGSF6, IKZF1, IKZF3, IL10, IL10RA, IL11, IL12RB1, IL12RB2, IL13RA2, IL15, IL15RA, IL16, IL17C, IL17REL, IL18RAP, IL19, IL1A, IL1B, IL1R1, IL1RAPL2, IL21R, IL27RA, IL2RA, IL2RB, IL2RG, IL32, IL33, IL33R, IL34, IL36G, IL4I1, IL4R, IL6, IL7, IL7R, IL9R, INHBA, INSL6, INSYN2B, IP6K3, IQCJ-SCHIP1, IQGAP2, IRAG2, IRAK3, IRF1, IRF2BP2, IRF4, IRF8, IRS1, IRX4, IRX5, IRX6, ISG15, ISG20, ISM1, ISYNA1, ITGA1, ITGA11, ITGA4, ITGA5, ITGA8, ITGAD, ITGAL, ITGAM, ITGAX, ITGB2, ITGB3, ITGB6, ITIH5, ITK, ITM2A, ITM2C, ITPKA, ITPKC, ITPRIPL1, IVL, JAK3, JAKMIP1, JAKMIP2, JAML, JCAD, JCHAIN, JHY, JPH2, JSRP1, JUN, JUNB, JUND, KANK3, KANK4, KCNA3, KCND2, KCND3, KCNE1, KCNE3, KCNE4, KCNE5, KCNJ12, KCNJ15, KCNJ3, KCNJ5, KCNJ6, KCNJ8, KCNK10, KCNK13, KCNK2, KCNK7, KCNQ3, KCNQ5, KCNS2, KCNT2, KCTD12, KCTD14, KHDRBS3, KIAA1549L, KIF17, KIF1A, KIF21B, KIF5C, KIR3DL2, KIRREL1, KIRREL2, KISS1, KISS1R, KL, KLF12, KLF17, KLF2, KLF6, KLHDC7B, KLHL4, KLHL6, KLK12, KLK6, KLK7, KLRB1, KLRC1, KLRC2, KLRC3, KLRC4, KLRC4-KLRK1, KPNA7, KRT1, KRT14, KRT15, KRT16, KRT17, KRT23, KRT6A, KRT6B, KRT6C, KRT7, KRT75, KRT81, KRTAP17-1, KRTDAP, KYNU, L1CAM, LAG3, LAIR1, LAIR2, LAMA1, LAMA2, LAMA4, LAMC2, LAMC3, LAMP3, LAMP5, LAPTM5, LAT2, LAX1, LAYN, LBH, LCK, LCN2, LCP1, LCP2, LDLR, LDLRAD4, LEP, LGALS1, LGI2, LGR5, LGR6, LHFPL2, LIF, LIFR, LILRA1, LILRA2, LILRA5, LILRA6, LILRB1, LILRB2, LILRB3, LILRB4, LILRB5, LIMCH1, LIMD2, LIN7A, LINC02798, LINGO3, LIPK, LIX1L, LKAAEAR1, LMCD1, LMO2, LOC102723407, LOX, LOXL1, LOXL2, LPAR4, LPCAT2, LPIN2, LPL, LRCH2, LRG1, LRMDA, LRP1B, LRP2, LRRC15, LRRC17, LRRC25, LRRC32, LRRC38, LRRC4, LRRC55, LRRK2, LSAMP, LST1, LTB, LTBP2, LURAP1L, LUZP2, LVRN, LY6D, LY86, LY9, LY96, LYL1, LYN, LYVE1, LYZ, LZTS1, MAFF, MAGEL2, MAP1A, MAP1B, MAP1LC3C, MAP3K8, MAP7D1, MAPK8IP1, MARCHF4, MARCKSL1, MARCO, MATK, MATN3, MCOLN2, MCOLN3, MDK, MECOM, MEDAG, MEF2C, MEFV, MEI1, MELTF, MEOX1, MESP1, MEST, MEX3B, MFAP2, MFAP5, MFHAS1, MGLL, MICB, MID1, MIF, MILR1, MINAR1, MITF, MLF1, MMD, MMP1, MMP10, MMP11, MMP12, MMP13, MMP16, MMP17, MMP19, MMP23B, MMP3, MMP7, MMP9, MMRN1, MNDA, MOV10L1, MPDZ, MPEG1, MRAS, MRC1, MROH9, MRPS24, MS4A14, MS4A2, MS4A4A, MS4A4E, MS4A6A, MS4A7, MSC, MSN, MSR1, MSX1, MUC1, MUC13, MUC4, MUC5AC, MX1, MX2, MXD1, MYADM, MYC, MYCT1, MYL9, MYO1F, MYO1G, MYOM3, MYT1, NABP1, NAIP, NALF1, NCALD, NCF1, NCF2, NCF4, NCKAP1L, NCOA7, NCOR2, NCR1, NDRG1, NEB, NECTIN3, NEFM, NEK6, NELL1, NETO2, NEURL3, NFAM1, NFATC1, NFIL3, NFKBIA, NFKBIE, NGF, NHSL2, NID1, NID2, NIPAL4, NKG7, NLRC3, NLRC5, NLRP12, NLRP3, NLRP6, NMB, NME8, NNMT, NOD2, NOG, NOS1, NOS2, NOTUM, NOVA2, NOX4, NPAS3, NPNT, NPPB, NPR1, NPR3, NPTX1, NR1D1, NR2F1, NR4A1, NR4A3, NR5A2, NRCAM, NRIP3, NRP1, NRROS, NRSN1, NRTN, NTM, NTNG2, NTS, NUAK1, NUDT10, NUDT11, NUGGC, NUMBL, NUPR1, NWD2, OAF, OAS2, OASL, ODAPH, OGN, OLFM3, OLR1, ONECUT2, ONECUT3, OPRL1, OR2AT4, OR2I1, OR2M4, ORAI2, OSCAR, OSM, OSMR, OSR1, OSR2, OTULINL, OVOL1, OXTR, P2RX1, P2RY10, P2RY13, P2RY6, P2RY8, P3H2, PADI2, PAK3, PALD1, PALLD, PALM2AKAP2, PARP14, PARP15, PARP9, PARVB, PARVG, PAX3, PAX9, PCDH10, PCDH17, PCDH20, PCDH9, PCDHGC3, PCSK2, PDCD1, PDCD1LG2, PDE11A, PDE1B, PDE2A, PDE3A, PDE3B, PDE4A, PDE4B, PDGFC, PDGFRA, PDGFRB, PDIA2, PDK4, PDLIM3, PDLIM4, PDPN, PDZK1IP1, PDZRN4, PEAK3, PECAM1, PEG10, PENK, PGF, PGM5, PHF24, PHLDA1, PHLDA2, PHOSPHO1, PIEZO2, PIGR, PIK3AP1, PIK3CG, PIK3R5, PIK3R6, PILRA, PIM1, PIM2, PITX1, PITX3, PKIA, PKP2, PLA2G1B, PLA2G2A, PLA2G3, PLA2G4E, PLA2G7, PLAGL1, PLAU, PLAUR, PLCB2, PLCL2, PLD4, PLEK, PLEKHA4, PLEKHG2, PLEKHG4B, PLEKHG7, PLEKHH2, PLEKHO1, PLEKHO2, PLEKHS1, PLIN2, PLK3, PLOD2, PLP1, PLPPR3, PLPPR4, PLSCR1, PLTP, PLVAP, PLXDC1, PLXNC1, PLXND1, PMAIP1, PMEL, PMEPA1, PML, PMP22, PNLIPRP3, PNMA2, PODN, PON3, POSTN, POTEJ, POU2F2, PPARG, PPP1R15A, PPP1R16B, PPP1R1A, PPP1R3B, PPP2R2B, PPP4R4, PRAP1, PRDM1, PRDM6, PREX1, PRF1, PRICKLE1, PRICKLE2, PRKACB, PRKCG, PRKCQ, PRLR, PRMT8, PROCR, PROX1, PRR16, PRR35, PRR5L, PRR9, PRRG1, PRRX2, PRSS12, PRSS23, PRSS3, PRXL2C, PSG1, PSG11, PSG4, PSG5, PSG7, PSG9, PSMB9, PSTPIP1, PTCHD4, PTGER1, PTGER2, PTGER3, PTGER4, PTGIS, PTGS1, PTGS2, PTH2R, PTHLH, PTN, PTP4A1, PTPN22, PTPN7, PTPRB, PTPRC, PTPRG, PTPRN, PTPRZ1, PTTG2, PTX3, PWWP3B, PXDN, PYCR1, PYGO1, PYHIN1, QPCT, RAB20, RAB31, RAB32, RAB33A, RAB39A, RAB3B, RAB42, RAB9B, RAC2, RADX, RAI14, RAMP1, RAMP2, RAMP3, RAP2B, RARRES2, RASAL3, RASD1, RASGRF2, RASGRP1, RASGRP3, RASL10B, RASL11B, RASL12, RASSF10, RASSF2, RBM24, RBMS3, RBP7, RCN3, RCSD1, RELB, RELT, RENBP, RFLNB, RFTN1, RFX8, RGCC, RGL1, RGS1, RGS18, RGS22, RGS4, RHBDL3, RHCG, RHEX, RHOBTB1, RHOH, RIGI, RIMS3, RIPK2, RNASE1, RNASE2, RNASE6, RNASE7, RND1, RNF122, RNF217, RNF222, ROBO4, ROR1, ROR2, ROS1, RP1, RPTN, RRAD, RRAGD, RSAD2, RSPO1, RSPO3, RTKN2, RTL1, RTL5, RTN1, RTN4RL2, RTP4, RUBCNL, RUFY4, RUNX1, RUNX2, RUNX3, RUSC2, RXFP3, RXFP4, S100A12, S100A16, S100A2, S100A7, S100A7A, S100A8, S100A9, S100B, S100P, S1PR2, S1PR4, SAA1, SAA2, SAA4, SACS, SALL1, SALL4, SAMD4A, SAMD5, SAMD9, SAMD9L, SAMHD1, SAMSN1, SASH3, SBSN, SCARF1, SCARF2, SCG2, SCG5, SCHIP1, SCIMP, SCML4, SCN1B, SCN8A, SCN9A, SCO2, SCT, SCUBE1, SDC3, SDK1, SDK2, SDS, SECTM1, SELE, SELENOM, SELL, SELP, SELPLG, SEMA3C, SEMA3D, SEMA3G, SEMA6B, SEMA7A, SEPTIN11, SEPTIN6, SERPINA1, SERPINA10, SERPINB10, SERPINB13, SERPINB2, SERPINB7, SERPINB9, SERPINE1, SERPINE2, SERTAD1, SESTD1, SEZ6L2, SFN, SFRP4, SGCD, SGCG, SGIP1, SH2B3, SH2D1A, SH2D2A, SH2D5, SH3BP5, SH3KBP1, SH3RF3, SHC2, SHE, SHISA2, SHISA8, SHISAL1, SHOX2, SHROOM3, SHROOM4, SIDT1, SIGLEC1, SIGLEC10, SIGLEC11, SIGLEC12, SIGLEC14, SIGLEC6, SIGLEC7, SIGLEC8, SIGLEC9, SIRPB1, SIRPB2, SIRPD, SIRPG, SIT1, SIX1, SIX4, SKAP1, SLA, SLA2, SLAMF1, SLAMF6, SLAMF7, SLAMF8, SLAMF9, SLC10A6, SLC11A1, SLC15A1, SLC15A3, SLC16A1, SLC16A9, SLC17A9, SLC18A2, SLC19A3, SLC1A3, SLC20A1, SLC22A3, SLC22A8, SLC24A2, SLC24A4, SLC24A5, SLC25A25, SLC27A6, SLC28A3, SLC29A1, SLC2A10, SLC2A14, SLC2A3, SLC2A6, SLC30A4-AS1, SLC34A2, SLC38A5, SLC39A8, SLC40A1, SLC41A2, SLC43A1, SLC43A2, SLC43A3, SLC44A4, SLC45A2, SLC46A2, SLC4A1, SLC4A10, SLC4A8, SLC5A1, SLC6A12, SLC6A14, SLC7A7, SLC8A1, SLC9B2, SLCO2B1, SLCO5A1, SLFN11, SLFN12L, SLPI, SLURP2, SMAD7, SMCO2, SMCO4, SMIM3, SMIM33, SMO, SMOC1, SMOC2, SMOX, SMTN, SMTNL1, SNAI1, SNAP25, SNAP91, SNCA, SNCAIP, SNTB1, SNTG1, SNTG2, SNX10, SNX20, SOAT1, SOCS1, SOCS3, SOD2, SOWAHD, SOX11, SOX18, SOX5, SOX8, SOX9, SP140, SP6, SPDEF, SPI1, SPIB, SPINK1, SPINK4, SPINK6, SPN, SPOCD1, SPOCK2, SPON1, SPP1, SPRED3, SPRR1A, SPRR1B, SPRR2A, SPRR2B, SPRR2D, SPRR2E, SPRR2F, SPRR3, SPSB1, SRGN, SRPX, SRPX2, SSTR3, ST18, ST3GAL5, ST6GAL2, ST8SIA1, ST8SIA4, ST8SIA6, STAB1, STARD9, STAT1, STAT4, STC1, STC2, STEAP1, STEAP2, STING1, STX11, STX1A, STX2, STXBP6, SUCNR1, SULF1, SULT4A1, SUSD3, SV2A, SVEP1, SYDE1, SYNDIG1, SYNE3, SYNPO, SYNPO2, SYT11, SYT14, SYT6, SYTL5, TAGAP, TAGLN, TAGLN3, TAMALIN, TAP1, TASL, TBX15, TBX18, TBX21, TBX3, TBXA2R, TBXAS1, TCEAL7, TCF4, TCIM, TDO2, TEK, TENM2, TENM3, TENT5B, TESC, TESPA1, TEX11, TFCP2L1, TFEC, TFPI, TFPI2, TGFB1, TGFB3, TGM1, TGM6, THBS1, THBS2, THEMIS, THEMIS2, THSD4, THSD7A, THY1, TICAM1, TIE1, TIFAB, TIGIT, TIMP1, TIPARP, TIPE2, TLL1, TLR2, TLR4, TLR7, TLR8, TM6SF2, TMCC3, TMDD1, TMEFF1, TMEM106A, TMEM119, TMEM121, TMEM132A, TMEM150B, TMEM156, TMEM158, TMEM163, TMEM171, TMEM176A, TMEM176B, TMEM26, TMEM265, TMEM47, TMEM52B, TMEM71, TMEM92, TMEM98, TMIGD3, TMPRSS11A, TMPRSS11B, TMPRSS11E, TMPRSS2, TMSB15A, TNC, TNF, TNFAIP3, TNFAIP6, TNFAIP8, TNFRSF10C, TNFRSF12A, TNFRSF18, TNFRSF19, TNFRSF1B, TNFRSF21, TNFRSF4, TNFRSF8, TNFRSF9, TNFSF13B, TNFSF14, TNFSF18, TNFSF4, TNFSF8, TNFSF9, TNIK, TNIP3, TNNC1, TNP1, TNS1, TOB1, TOX, TOX3, TP53BP2, TPM2, TPPP, TPPP3, TPSAB1, TPSB2, TPSD1, TPTEP2-CSNK1E, TRABD2A, TRAF3IP3, TRANK1, TRAT1, TREM1, TREM2, TREML2, TREML4, TRIB1, TRIO, TRPA1, TRPC3, TRPC6, TRPM1, TRPM2, TRPV2, TSC22D2, TSHZ2, TSHZ3, TSLP, TSPAN2, TSPYL2, TTC39A, TTC7B, TTLL7, TTYH2, TUBA1A, TUBB2A, TUBB2B, TUBB3, TUBB4A, TULP2, TXLNB, TXNDC5, TYMP, TYR, TYROBP, TYRP1, UAP1L1, UBASH3A, UBASH3B, UBE2L6, UCHL1, ULBP1, UNC5A, UNC5C, UNC5D, UPP1, USP18, USP2, UST, UTS2R, VASH1, VAV1, VCAM1, VCAN, VEGFA, VEGFC, VENTX, VGLL3, VIM, VIPR2, VLDLR, VMP1, VNN1, VNN2, VSIG4, VWA1, VWCE, VWDE, WARS1, WDR86, WFDC2, WHRN, WIPF1, WNT11, WNT16, WNT2, XAF1, XAGE2, XCL1, XCL2, XKR4, YPEL4, ZAP70, ZBP1, ZC2HC1A, ZC3H12A, ZC3H12D, ZC3HAV1L, ZCCHC24, ZDHHC2, ZEB1, ZEB2, ZFP36, ZFP57, ZG16B, ZNF165, ZNF366, ZNF469, ZNF474, ZNF503, ZNF521, ZNF532, ZNF703, ZNF80, ZNF804A, ZNF831, ZNF878

Column: 41433_2024_3395_MOESM4_ESM.xlsx-Up_regulated-Supplementary_Information_Table_4_List_of_deregulated_ion_channels_in_keratoconus; 41433_2024_3395_MOESM4_ESM.xlsx-Up_regulated-Unnamed_1
Genes (11): ANO4, CHRNA4, GABRA4, GJA10, GJD2, GRIK3, HTR3C, KCNB2, RYR2, SCN1A, SCN2A

Column: 41433_2024_3395_MOESM4_ESM.xlsx-Down_regulated-ensembl_gene_id; 41433_2024_3395_MOESM4_ESM.xlsx-Down_regulated-hgnc_symbol
Genes (63): ANO6, AQP9, ASIC2, BEST3, CACNA1C, CACNA1G, CACNA2D1, CACNA2D4, CACNB4, CHRNA3, CHRNA6, CLIC2, CLIC4, CLIC5, CLIC6, CRACR2A, GABRA2, GABRE, GABRP, GABRQ, GJA4, GJA5, GJC1, GRIA1, GRIA3, GRIK1, HCN2, HVCN1, KCNA3, KCND2, KCND3, KCNE1, KCNE3, KCNE4, KCNE5, KCNJ12, KCNJ15, KCNJ3, KCNJ5, KCNJ6, KCNJ8, KCNK10, KCNK13, KCNK2, KCNK7, KCNQ3, KCNQ5, KCNS2, KCNT2, KCTD12, KCTD14, MCOLN2, MCOLN3, P2RX1, SCN1B, SCN8A, SCN9A, TRPA1, TRPC3, TRPC6, TRPM1, TRPM2, TRPV2

Column: 41433_2024_3395_MOESM5_ESM.xlsx-control_correlation_coeff-Supplementary_Information_Table_5_Significant_correlations_between_ion_channel_expression_and_their_respective_p-values
Genes (35): ANO4, AQP9, CACNA1C, CACNA2D1, CLIC4, CLIC6, GABRE, GJC1, GRIA1, GRIA3, GRIK3, KCNA3, KCND2, KCNE3, KCNE4, KCNJ15, KCNJ5, KCNJ8, KCNK10, KCNK13, KCNK2, KCNS2, KCNT2, KCTD12, MCOLN2, MCOLN3, P2RX1, SCN1A, SCN1B, SCN2A, TRPA1, TRPC3, TRPC6, TRPM1, TRPM2

Column: 41433_2024_3395_MOESM5_ESM.xlsx-control_correlation_coeff-Unnamed_1
Genes (40): ANO4, ANO6, AQP9, CACNA1C, CHRNA6, CLIC2, CLIC4, CLIC6, GABRE, GJA5, GJC1, GRIA1, GRIA3, GRIK1, GRIK3, KCNA3, KCND2, KCNE3, KCNE4, KCNJ15, KCNJ5, KCNJ8, KCNK13, KCNK7, KCNQ3, KCNQ5, KCNS2, KCNT2, KCTD12, MCOLN2, P2RX1, SCN1B, SCN2A, SCN8A, TRPA1, TRPC3, TRPC6, TRPM1, TRPM2, TRPV2

Column: 41433_2024_3395_MOESM5_ESM.xlsx-kc_correlation_coeff-Gene1
Genes (39): ANO6, BEST3, CACNA1C, CACNA2D1, CACNA2D4, CHRNA6, CLIC2, CLIC4, CLIC5, CRACR2A, GABRA2, GABRA4, GABRE, GABRP, GJA10, GRIA3, GRIK1, HCN2, HTR3C, HVCN1, KCND3, KCNE4, KCNJ15, KCNJ3, KCNJ5, KCNJ8, KCNK10, KCNK2, KCNQ3, KCNS2, KCNT2, KCTD12, KCTD14, MCOLN3, P2RX1, SCN1A, SCN1B, TRPC6, TRPM2
